Gene lists read by software from the paper's tables and supplementary files (Rummagene). Names were converted to human gene symbols, whatever the organism studied; row order is not kept.

Genes (17): ACTN1, ACTR2, APEX1, BCAN, COQ5, ENO2, HARS1, IMMT, MESD, MYEF2, PALLD, PFDN5, PNKD, PREX1, RTN2, S100A4, SAPCD2
Column: Table_4.xlsx-Table_S4B-Input
Caption: respectively. Interestingly, we found 707 DEPs exhibited common changes across all three comparison groups (**Table S4**)  The DEPs among post-mortem days 1, 7, and 14  Click here for additional data file

Paper: PMC8724246
